Paper: PMC8693812
Source: Rummagene, which extracts columns of genes from supplementary tables. Genes are given as human symbols even where the study used another organism, and not in the table's order.

Column: RA-011-D0RA09182K.nxml--Samples
Caption: samples AC1–AC5 are shown in Fig. 4 and the textural properties are summarized in **Table 4**  Textural properties extracted from the N2 sorption measurements for activated carbon materials (AC1–AC5)AC1AC2AC3AC4AC5
Genes (5): ADCY1 ADCY2 ADCY3 ADCY4 ADCY5
